Gene lists read by software from the paper's tables and supplementary files (Rummagene). Names were converted to human gene symbols, whatever the organism studied; row order is not kept.

Genes (15): BRCC3, CYLD, MYSM1, TNFAIP3, USP10, USP12, USP14, USP15, USP18, USP21, USP25, USP3, USP4, USP47, USP7
Column: ijms-21-08090.nxml--Unnamed_0
Caption: implicated in the regulation of NF-κB pathway and inflammasome pathway have been summarized in **Table 1**  DUBs regulating RLR, TLR, and NLR signaling and their mechanismRLRA20USP21USP3USP15USP25USP14USP18USP4USP47TLRUSP7USP10USP12CYLDMYSM1NLRBRCC3

Paper: PMC7662591
